Paper: PMC7791342
Gene lists read by software from the paper's tables and supplementary files (Rummagene). Names were converted to human gene symbols, whatever the organism studied; row order is not kept.

Column: JCB_201807163_TableS2.xlsx-Table_S2-Gene_Symbol
Caption: (log2 fold change [Log2FC], −2.39; P = 0.0216; and Log2FC, −2.35; P = 0.0983; **Table S2**)  lists the 1,811 top-ranked MYC-SL shRNA clones (Log2FC less than −2 and P < 0.1) from Illumina HiSeq analysis of MCF10A-MYC-ER SL screen  Click here for additional data file
Genes (1480): AAK1, AASDHPPT, AATF, ABCA13, ABCC10, ABCD4, ABCG8, ABHD13, ABHD17B, ABHD3, ABLIM2, ABRA, ABTB3, ACACB, ACMSD, ACOX1, ACP5, ACSL1, ACTRT1, ACY1, ACYP2, ADAM10, ADAMTS16, ADAMTSL2, ADGRA2, ADGRE3, ADGRF5, ADGRG6, ADGRL1, ADGRV1, ADIPOQ, ADK, ADO, ADRB3, ADSS2, AEBP1, AFDN, AFF3, AFM, AGBL1, AGBL4, AGL, AGPAT2, AGPAT3, AIF1L, AIG1, AIMP1, AKAP11, AKAP17A, AKTIP, ALG1, AMFR, AMIGO2, AMMECR1, ANGPTL3, ANK1, ANKK1, ANKMY2, ANKRD53, ANKS3, ANO2, ANXA11, ANXA5, AOX1, AP2A2, AP3M1, AP5M1, AP5S1, APLF, APOBEC3A, APOBEC4, APOF, APOOL, APRT, AQP9, ARF1, ARF5, ARFGEF1, ARFGEF2, ARHGAP20, ARHGEF28, ARHGEF7, ARHGEF9, ARL11, ARL16, ARPP19, ASAH1, ASB5, ASCC3, ASIC1, ASPSCR1, ASRGL1, ATG16L2, ATG2A, ATOH7, ATP23, ATP2A3, ATP2B4, ATP6V0C, ATP6V0E1, ATP6V1G1, ATP6V1H, ATP7B, ATRX, AUP1, AVEN, AVIL, AVPI1, B4GALNT4, B4GALT6, BACH1, BAHD1, BAZ1A, BCKDHB, BCL2L10, BCL2L14, BCL3, BCL6, BCL7B, BCORL1, BECN1, BHLHE41, BLID, BLOC1S4, BMP15, BMPER, BMPR1A, BMPR1B, BOK, BOLA3, BRCA2, BRD3OS, BRIP1, BRS3, BRWD1, BSPH1, BZW1, C11orf65, C12orf43, C19orf18, C19orf38, C1D, C1GALT1C1, C1QTNF6, C1QTNF9, C1orf159, C1orf185, C20orf144, C21orf58, C21orf91, C2orf66, C5orf47, C9orf152, C9orf57, CA11, CA9, CABLES1, CACNB2, CACNG5, CALB1, CALHM5, CAMK2D, CAMKV, CAMP, CAND1, CAPN5, CAPN7, CARNS1, CASD1, CASP3, CAVIN1, CBLN4, CBR4, CBX5, CBX7, CCDC144A, CCDC54, CCDC68, CCDC73, CCDC82, CCDC91, CCKAR, CCL19, CCL20, CCND2, CCNL2, CCT3, CD151, CD163L1, CD46, CD53, CD69, CD84, CDC27, CDC37, CDCA4, CDCA5, CDCA8, CDCP1, CDH16, CDH20, CDIN1, CDK15, CDKN1B, CDKN2D, CDKN3, CDS1, CDS2, CDYL, CEACAM18, CEACAM5, CEP128, CEP135, CEP44, CEP95, CETN3, CFAP100, CFAP161, CFAP206, CFAP410, CFAP418, CFAP47, CFAP68, CFH, CFI, CHM, CHMP5, CHORDC1, CHPT1, CHRM2, CIAO2A, CILP, CIROZ, CKAP5, CKM, CKS1B, CLC, CLCN2, CLCN3, CLCN5, CLDN11, CLDN17, CLEC4F, CLEC5A, CLK1, CLPTM1, CLSPN, CLUL1, CLYBL, CMAS, CMTM3, CNOT12, COA3, COBLL1, COG2, COL17A1, COL1A1, COL21A1, COL23A1, COL5A2, COLQ, COMMD1, COPS4, COPS5, COPS9, COQ10A, CORT, COX10, COX6C, CP, CPAP, CPB2, CPLANE1, CPNE1, CPT1C, CPVL, CR1, CRABP1, CRCP, CREB5, CRISP2, CRY1, CRYGA, CSGALNACT2, CSRP1, CST2, CTNNA1, CTNNA2, CTNNAL1, CTPS2, CTSL, CTSO, CUL1, CUL4B, CWC15, CXCL16, CXCR5, CYB5B, CYP11A1, CYP8B1, CYTH3, DACT1, DAP, DAZAP1, DBF4, DBR1, DCAF6, DCSTAMP, DCUN1D3, DDR2, DDX39A, DDX56, DDX6, DEF8, DEFB127, DENND10, DENND2B, DENND3, DEPDC7, DERL1, DES, DESI2, DET1, DGKD, DGKI, DHH, DHRS7B, DHX38, DHX9, DIAPH3, DIDO1, DISC1, DKC1, DLG2, DMAC2L, DMTF1, DMWD, DNAH12, DNAJA2, DNAJB8, DNAJC16, DNAJC19, DNAJC21, DNAJC8, DNASE1L3, DNER, DNMT3B, DNMT3L, DPF1, DPM1, DPY19L3, DPYSL2, DQX1, DRC3, DSG2, DSG3, DSN1, DTX4, DUSP22, DYNC1H1, DYNLT5, DYRK4, DZIP1L, EBF4, EBP, ECEL1, EDC4, EDEM2, EEF1A1, EFCAB5, EFNA3, EIF2S1, EIF3A, EIF3J, EIF4A3, EIF5B, EIPR1, ELAPOR2, ELAVL3, ELMOD1, ELMOD3, EMC6, EMILIN2, EMP3, ENPP3, EPB41, EPB41L2, EPB41L3, EPB41L4A, EPHA6, ERCC3, ERCC4, ERCC8, ERGIC1, ERVW-1, ESS2, ESYT1, ESYT3, ETFB, ETNPPL, ETV3, ETV7, EVI5, EXD2, EXOSC2, EXT2, EYS, EZH2, FA2H, FAH, FAM117B, FAM124B, FAM167A, FAM169A, FAM177B, FAM184B, FAM9B, FANCF, FANCM, FANK1, FAR1, FBXL3, FBXL5, FBXO3, FBXO40, FBXO5, FBXO7, FBXO8, FBXW4, FBXW7, FCER1G, FCGR2A, FCGR2B, FCRL4, FER1L5, FGA, FGD5, FGF10, FGF14, FGF19, FKBP1A, FKBP4, FKBP8, FMN1, FMO2, FNDC5, FNDC9, FNTB, FOXF1, FOXR1, FPGS, FRAT1, FRK, FRRS1, FTL, FUT9, FYB1, FYB2, FZD10, G6PC3, GABPA, GABRR1, GABRR2, GALR2, GAS2L1, GAS2L2, GATA6, GBA1, GBE1, GCA, GDE1, GDPD2, GDPD5, GEMIN6, GEMIN8, GEN1, GFER, GFI1B, GFM1, GFM2, GFRA4, GFUS, GGA1, GGPS1, GGT5, GGTA1, GJA8, GJB2, GJB5, GJC1, GLT1D1, GLT8D1, GMPPB, GMPS, GNAS, GNB3, GNG11, GNG2, GNL1, GOLGA4, GOLIM4, GOLT1A, GOT1, GP2, GPAA1, GPATCH1, GPATCH8, GPC6, GPER1, GPN2, GPR137C, GPR18, GPR19, GPR26, GPR32, GPR52, GPR83, GPRIN3, GPX4, GPX8, GRAMD2B, GRHL2, GRM5, GRPR, GSDMB, GSE1, GUCY2F, GULP1, GYPC, H1-1, H2AC6, H2AZ2, H2BC15, H2BC3, H3C1, H3C2, H3C3, H3C7, HABP2, HACE1, HAL, HAO1, HBB, HCN2, HDAC3, HDAC4, HDAC7, HDAC8, HDAC9, HDLBP, HEATR1, HECTD4, HELB, HELZ, HEMK1, HERC2, HERC3, HHLA2, HIKESHI, HIP1R, HIPK1, HJURP, HM13, HMBS, HMX1, HNF1B, HNF4G, HNRNPD, HNRNPR, HNRNPUL1, HOMER1, HOMEZ, HORMAD2, HOXD11, HOXD12, HPS3, HPS5, HPSE2, HRH1, HS6ST3, HSD11B2, HSD17B8, HSPA13, HSPA4L, HSPA8, HSPB7, HTR1E, HTR2A, HUS1, HYLS1, IAH1, ICA1, ICAM1, IDE, IER5, IFNA10, IFNAR1, IGDCC4, IGF1R, IGF2BP3, IKBKE, IL13RA2, IL21R, IL25, IL31RA, IL4R, IL5, IL5RA, IL6ST, ILF3, IMPDH2, IMPG1, INO80, IP6K2, IPPK, IQCB1, IRAK1, IRF1, ITGA3, ITGB3, ITGB7, ITIH3, ITK, JAGN1, JAKMIP3, JMJD7-PLA2G4B, JUP, KANSL1, KAT2B, KATNAL1, KBTBD7, KCNA1, KCNA2, KCNG2, KCNJ2, KCNT2, KCTD11, KCTD12, KCTD21, KIAA1191, KIAA1210, KIAA1586, KIF17, KIF18A, KIF21B, KIF2A, KIF6, KIFC1, KLF10, KLF7, KLF8, KLHDC10, KLHL1, KLHL26, KLHL27, KLHL3, KLHL38, KLHL42, KLK13, KLK5, KLRB1, KRI1, KRIT1, KRT13, KRT27, KRTAP19-1, KRTAP21-1, KRTAP4-11, KRTAP4-3, KRTAP8-1, L2HGDH, L3MBTL4, LAMA1, LAPTM4A, LARP1, LCP1, LDLR, LDLRAD4, LEKR1, LENG1, LEO1, LGALS4, LHFPL6, LIMA1, LINGO4, LIPM, LMAN1L, LMBR1L, LONRF2, LPAR1, LPAR2, LRAT, LRCH3, LRG1, LRIT1, LRP12, LRR1, LRRC15, LRRC38, LRRC57, LRRC58, LRRC63, LRRFIP2, LRRIQ3, LRRN1, LRTM1, LTB, LTB4R, LYG1, LYPD6B, LZIC, M6PR, MACROH2A1, MADCAM1, MAGED4, MAGIX, MAP3K10, MAP3K20, MAP3K5, MAP3K6, MAP4, MAPK10, MAPKAPK5, MAPRE3, MARVELD2, MAST1, MBIP, MBL2, MBOAT2, MBTD1, MCEMP1, MCF2L, MCM6, MCM7, MCPH1, MCU, MDH2, MED12, MED6, MEOX1, MFAP5, MFNG, MFSD11, MGAT1, MICAL2, MICU3, MITF, MKI67, MLIP, MMEL1, MMP21, MMRN1, MMS22L, MN1, MNAT1, MNDA, MOAP1, MOGAT3, MOSPD2, MPDU1, MPHOSPH6, MPP2, MPP4, MPST, MPV17L, MRPL15, MRPL23, MRPL30, MRPL33, MRPL42, MRPL50, MRPL57, MRPL58, MRPS22, MRTFA, MS4A14, MSH6, MT1G, MT1X, MTBP, MTMR12, MTTP, MUC13, MUC19, MYEF2, MYH15, MYL1, MYO10, MYO15B, MYO1A, MYO1D, MYO1F, MYO5A, MYOCD, MYOM2, MYT1, MYT1L, MZF1, NAA15, NAE1, NAGS, NAPG, NCAPD2, NCEH1, NCKAP5L, NDFIP1, NDNF, NDUFB1, NDUFS1, NDUFS6, NEK1, NEK10, NELFA, NETO1, NEU1, NEXMIF, NFAT5, NFE2L2, NFS1, NFU1, NGEF, NIFK, NIPSNAP1, NIPSNAP3A, NLGN2, NME1, NME3, NME9, NMNAT1, NMRK1, NOL6, NOL8, NOL9, NOM1, NOP14, NOTUM, NPHP3, NPR3, NPRL3, NR1H2, NR1I2, NR2F2, NR3C2, NR4A3, NRG1, NSF, NSUN4, NT5DC2, NTPCR, NUDCD2, NUDT16, NUDT9, NUF2, NUP205, NXF3, NXNL2, NXPE3, OAS1, OAS2, OBSCN, OC90, ODAD4, ODF4, OGFR, OR10A2, OR10A3, OR10A4, OR10H3, OR11A1, OR11H1, OR1A1, OR1G1, OR2A2, OR2A5, OR2T6, OR4C16, OR4P4, OR51F1, OR5A2, OR5B21, OR5T3, OR5V1, OR6F1, OR6N2, OR6T1, OR8B12, OR8D2, ORAI3, OSGEPL1, OTOGL, OTUD7B, OTULIN, OVCH1, OVGP1, OXSR1, P2RX3, P2RX6, PADI6, PAFAH2, PAGE4, PAIP2B, PAK4, PAK5, PAQR3, PARP15, PAX3, PAX7, PCDH18, PCED1B, PDE1B, PDE3A, PDE4DIP, PDE7A, PDE7B, PDE8A, PDP1, PDXDC1, PDXK, PES1, PEX10, PFDN4, PFN2, PGBD4, PGR, PHAF1, PHEX, PHIP, PHKG1, PHLDA2, PHLDB2, PHTF1, PHYHD1, PI4K2A, PI4KA, PI4KB, PIANP, PIAS1, PIGP, PIGR, PIM1, PIP4P2, PITPNB, PITPNM1, PKIA, PLA2G10, PLA2G7, PLAAT5, PLAT, PLCG1, PLD1, PLD2, PLEKHA3, PLEKHG4, PLEKHH1, PLEKHS1, PLGRKT, PLP2, PLPP5, PLSCR2, PLXNA2, PMCH, PMEPA1, PMPCA, PMS1, PMVK, PNMA2, PNPLA7, PNPT1, POC1A, POGLUT3, POLR1C, POLR1D, POLR2G, POM121, POMGNT1, POT1, POU1F1, POU2AF1, POU2F1, POU5F2, PPARG, PPEF1, PPIL6, PPM1D, PPM1G, PPP1R36, PPP2R3C, PPP2R5C, PRAC1, PRDX5, PRDX6, PRELID3B, PREX1, PRICKLE4, PRKACB, PRKAR2B, PRMT5, PRMT8, PROC, PROM2, PRPF8, PRR18, PRR32, PRR5, PRRG1, PSG4, PSG6, PSMA8, PSMC4, PSTPIP2, PTCD1, PTER, PTGER4, PTHLH, PTMS, PTPRCAP, PTPRU, PUS7, PXDNL, RAB11FIP5, RAB22A, RAB28, RAB33A, RAB3C, RAB9B, RABGAP1, RABGAP1L, RAD51AP1, RAD51B, RAD51D, RADIL, RAI14, RALA, RALYL, RASSF1, RASSF7, RASSF9, RBM14, RBM23, RBMS1, RBP4, RBSN, REEP2, REG3G, REV3L, RFC2, RFC3, RFC5, RFFL, RFWD3, RGS16, RGS18, RGS2, RGSL1, RHAG, RHBDD1, RHBDL3, RIMBP2, RIN2, RINT1, RIPK1, RIPOR1, RIPOR3, RIPPLY2, RNF125, RNF139, RNF166, RNF180, RNF207, RNF26, RNMT, ROPN1, ROR2, RP1L1, RP9, RPA3, RPL17, RPLP2, RPN1, RPP30, RPS14, RPS6KB2, RREB1, RSPRY1, RSRP1, RTF1, RTN4, RUFY1, RUNX1, RUNX2, S100A9, SAMD12, SAMD9L, SAP130, SARAF, SAXO4, SBSN, SBSPON, SCAMP4, SCARA3, SCG2, SCGB2A1, SCGB2A2, SCML4, SCNN1A, SCO2, SDC3, SDE2, SDHAF2, SEC31A, SEC61A1, SELENOI, SERPINA12, SERPINA4, SERPINB2, SERPINB7, SERPINH1, SESN3, SETD3, SETX, SF3A1, SF3B2, SF3B3, SGMS2, SGSM2, SH3BP4, SH3KBP1, SH3RF2, SH3TC2, SHISA4, SHMT2, SHROOM4, SI, SIPA1, SLC10A3, SLC10A7, SLC16A7, SLC19A1, SLC19A2, SLC1A4, SLC22A25, SLC25A20, SLC25A28, SLC25A41, SLC25A43, SLC25A46, SLC26A11, SLC27A2, SLC29A2, SLC29A3, SLC2A9, SLC30A1, SLC30A5, SLC30A7, SLC30A8, SLC30A9, SLC31A2, SLC32A1, SLC35B1, SLC35E3, SLC35F2, SLC35F5, SLC36A4, SLC38A10, SLC38A12, SLC38A8, SLC39A9, SLC44A4, SLC44A5, SLC49A3, SLC66A1, SLC6A13, SLC6A8, SLC71A1, SLC7A13, SLC9A2, SLC9A6, SLC9B2, SLFN13, SLIT1, SLMAP, SMARCAD1, SMARCB1, SMC4, SMG9, SMIM43, SMOX, SNAI2, SNCAIP, SNRPA1, SNX30, SNX9, SOCS2, SOCS4, SORCS2, SOS2, SOX7, SPARC, SPATA19, SPATA25, SPDL1, SPEF2, SPI1, SPINDOC, SPINK13, SPMIP10, SPRN, SPSB3, SPTAN1, SPTLC2, SPTLC3, SPTSSB, SQSTM1, SRD5A2, SRSF11, SRSF6, SRXN1, SSH2, SSX2IP, ST8SIA4, STAG3, STAMBP, STAR, STARD10, STARD13, STAU1, STEEP1, STK10, STK11, STK31, STMN2, STMN4, STN1, STON1, STPG4, STRN3, STX2, STX7, STYK1, STYX, SUDS3, SUFU, SULT1A1, SULT1C4, SUMO2, SYCP1, SYCP2L, SYF2, SYNGR3, SYNGR4, SYNPO2, SYT2, SYTL4, TAAR2, TAF10, TAF15, TAF1A, TAGLN2, TAOK2, TARS3, TAS2R9, TATDN2, TBPL1, TBPL2, TBX1, TBX22, TCF3, TCHP, TDRD10, TDRKH, TDRP, TENT5B, TERB2, TEX13A, TFAP2B, TFF2, TGFBI, THAP10, THAP6, THAP9, THOC2, THOP1, TIFA, TIPE3, TK2, TLN2, TLR10, TLR8, TM9SF2, TMCO1, TMEM108, TMEM128, TMEM135, TMEM138, TMEM150A, TMEM178A, TMEM204, TMEM260, TMEM38B, TMEM52B, TMEM62, TMEM63B, TMEM71, TMEM9B, TMPRSS5, TMTC2, TMX4, TNFRSF1B, TNFRSF8, TNFSF10, TNFSF13B, TNNI3K, TNRC18, TOGARAM2, TOP3B, TOPORS, TOR1AIP2, TP53, TP53INP2, TP53TG5, TP73, TPD52L1, TPH1, TPM2, TPST2, TRAF3IP3, TRAIP, TRAPPC11, TRAPPC12, TRAPPC5, TRAPPC9, TREM1, TRIB1, TRIM21, TRIM29, TRIM3, TRIM31, TRIM66, TRIP11, TRMT6, TRMT9B, TROAP, TSN, TSPAN2, TSSK3, TTC12, TTC14, TTC8, TTLL4, TTPA, TUBA1A, TUBB2A, TUBB6, TUBGCP5, TXK, TXNRD1, TYW5, U2AF1L4, UBAC1, UBAC2, UBAP1, UBAP2, UBE2H, UBE2W, UBE4A, UBIAD1, UBL4B, UBP1, UBQLN3, UBR1, UBXN10, UBXN4, UBXN7, UCK1, UGDH, UGT2A3, UMOD, UNC5A, UNG, UPF2, USH1C, USP10, USP17L2, USP21, USP26, USP33, USP49, USP6, USP8, USPL1, UTP23, UTP6, UVSSA, VANGL1, VAX2, VGLL3, VHL, VIP, VMA22, VOPP1, VPREB3, VPS13A, VPS26A, VPS33B, VPS54, VPS9D1, VSIG4, VWA5B2, VWA8, VWC2, WARS1, WARS2, WASL, WDR1, WDR4, WDR62, WDR89, WEE2, WFDC2, WIF1, WWOX, XAGE1A, XKR6, XPR1, XYLT1, YBX3, YES1, YIF1B, YIPF3, YJU2, YTHDF2, ZAR1, ZBED4, ZBTB26, ZBTB4, ZBTB44, ZBTB7C, ZC3H11D, ZC3H13, ZC3H7B, ZCCHC2, ZFAND3, ZFAND5, ZFP2, ZFP57, ZMYND10, ZMYND15, ZNF112, ZNF124, ZNF14, ZNF185, ZNF197, ZNF22, ZNF26, ZNF264, ZNF274, ZNF28, ZNF281, ZNF319, ZNF407, ZNF408, ZNF410, ZNF432, ZNF513, ZNF552, ZNF554, ZNF556, ZNF608, ZNF641, ZNF644, ZNF667, ZNF691, ZNF701, ZNF844, ZNF85, ZSCAN2, ZSCAN23, ZSCAN30, ZSCAN31, ZW10
